Paper: PMC7766782
Gene lists read by software from the paper's tables and supplementary files (Rummagene). Names were converted to human gene symbols, whatever the organism studied; row order is not kept.

Column: ijerph-17-09470.nxml--Unnamed_4
Caption: of 5.0, thus indicating that no collinearity problems were found in the model results (**Table 3**)  Variance inflation factors (VIF) values for all exogenous variablesANX1ANX2ANX3ANX4ANX5ANX6ANX7ANX8
Genes (8): ANXA1, ANXA2, ANXA3, ANXA4, ANXA5, ANXA6, ANXA7, ANXA8
